Paper: PMC6129359
Gene lists read by software from the paper's tables and supplementary files (Rummagene). Names were converted to human gene symbols, whatever the organism studied; row order is not kept.

Column: 5197126.f2.xls-top_20-Genename
Caption: File Data: results of expression analysis of rainbow trout eggs subjected to the high hydrostatic pressure (HHP) shock and untreated eggs  Click here for additional data file
Genes (16): FHOD3 RASL11A SETD2 GSS MSL3 GRWD1 TTLL4 PLBD2 MDGA1 PRKAB2 RIF1 SGCB SEC31A RMND1 SDF4 CENPF
